Source: Rummagene, which extracts columns of genes from supplementary tables. Genes are given as human symbols even where the study used another organism, and not in the table's order.

Genes (80): ABCF2, ADIPOR2, AIF1L, ANGEL1, ANKRD37, ARCN1, ATP2B4, C1QC, CAMK2G, CAP1, CCDC34, CLDND2, CRB1, CRKL, DET1, DNAH3, DYM, EEF1G, FBXW7, GDAP1, GLRX, GOT2, HELQ, HHIP, HSD11B1, KCNIP1, LRCH1, MAP2K5, MAP3K4, MAPK10, MEIS1, MTCP1, NDST4, NPAS4, NPR2, OPALIN, PHF10, PHF20L1, PNKD, PTPRT, PURB, PVALB, RBBP5, RBM4B, RBMS1, RELN, RNASE1, RPS6KA2, RSAD1, SCRG1, SIK2, SLC24A2, SLC25A5, SLC44A1, SLC5A3, SLC6A1, SLCO3A1, SLIT1, SPATA2, SPRY4, STAT6, STK4, SULF2, SYT11, TGFBR2, TLCD1, TM9SF1, TRAF6, TRIM26, TRIM39, TRIM4, TSC22D3, TTC19, VAMP1, WASHC5, WDR33, WDR48, ZDHHC6, ZNF410, ZNF558
Column: 13293_2017_157_MOESM3_ESM.xlsx-Sheet1-Gene
Caption: for 82 of these probes that targeted 80 unique genes survived multiple testing correction (**3**)  Sex differences. Genes targeted by probes with sex difference main effects (P < 0.05) that survived multiple testing correction (q < 0.05) across squirrel monkey prefrontal cortical regions. Data from 10 males and 18 females are presented for 82 probes. (XLSX 22 kb)

Paper: PMC5667444
